Paper: PMC12117932
Source: Rummagene, which extracts columns of genes from supplementary tables. Genes are given as human symbols even where the study used another organism, and not in the table's order.

Column: 12951_2025_3420_MOESM1_ESM.pdf-0-Name
Genes (10): GPX4 TOMM20 ATG5 GSDMD TFAM TIMM23 GAPDH NLRP3 PINK1 VDAC1

Column: 12951_2025_3420_MOESM1_ESM.pdf-1-Gene
Genes (11): DDIT3 IL10 LONP1 NRF1 ATF5 IL18 HSPD1 ATG5 HSPE1 NFE2L2 MFN1
